Paper: PMC6963926
Source: Rummagene, which extracts columns of genes from supplementary tables. Genes are given as human symbols even where the study used another organism, and not in the table's order.

Column: pathogens-08-00168.nxml--Gene
Caption: (IL-1R, IL-10RB, TNFRSF1A) genes and variations in HAI antibody titers for IAV H1N1 [156] (**Table 2**)  Associations between SNPs and IAV vaccine responsesIL-6IL-12BIFN-B1TNFRSF1AIL-1R1IL-10RBIL-2RAIL-10RAIL-12RB2IL-1RNTNFRSF1BMBL-2IL-28B (IFNL3)
Genes (7): IL10RA, TNFRSF1A, IL12B, IL10RB, IL6, IL1RN, TNFRSF1B
